Gene lists read by software from the paper's tables and supplementary files (Rummagene). Names were converted to human gene symbols, whatever the organism studied; row order is not kept.

Genes (180): TMEM43, HSPA8, RAB11A, ACTBL2, HNRNPF, PSMD3, FTSJ3, KRT81, HSP90AA1, TFRC, SUPT16H, MYL6, SSRP1, MTDH, FASN, TP63, MYO5C, LYAR, TUBB3, ATP1A1, DDX3X, HNRNPM, ATP5F1B, FLOT1, IBTK, TPM2, PRRC2C, SERPINH1, MISP, MYOF, PGD, THRAP3, KRT9, GPI, KRT19, TKT, CAV1, PGRMC2, PABPC1, NAT10, FLII, SQOR, PPP1R12A, RSL1D1, TPM1, SPATS2, TPM4, AP2A2, MYO1B, YBX1, ABCF2, EPHX1, MATR3, SEC16A, CKAP4, SERBP1, DYNC1H1, SLC25A6, MYL12A, NUP205, RAI14, RPN1, DDX39A, HSP90AB1, MYO1E, ATP5F1A, EIF2AK2, ATP2B1, MYH10, WARS1, TOP2B, RBM25, AHNAK, ZMPSTE24, DHX30, ERLIN1, ALDH1A1, CCT3, RAN, COPA, AP2A1, ENO1, ATP2A2, PPP1CB, SRPK1, PPIA, SPECC1L, SNRNP200, RPL13A, UBTF, RPL23A, DARS1, JAK1, DHX9, TMOD3, PCM1, DDX39B, AP2B1, LRRFIP2, FMR1, HACD3, NAP1L1, SF3B3, EPRS1, TBL2, BRIX1, CCT2, SPATS2L, PLEC, TM9SF2, SPTAN1, EEF2, BCAP31, ACTB, HSPB1, VCP, PRKDC, STAU1, BCLAF1, AKR1C2, LMAN1, FLNA, PHB2, TUBB6, SQSTM1, DPY19L1, U2AF2, CLINT1, CCT6A, HP1BP3, MTHFD1, ALDOA, CSE1L, PRPF8, MYO5A, DAB2, RUVBL2, ILF3, MPRIP, LARS1, MYH14, CDK3, ERMP1, GAPDH, RBM28, CLPTM1, DDX54, POR, DDX1, ACTC1, STAT1, C1QBP, TAPBP, KPNA2, TM9SF3, CAD, LDHB, SLC3A2, HNRNPL, IARS1, AKR1C3, AHNAK2, MYBBP1A, IMMT, HNRNPA3, SRSF1, MYO18A, ASCC3, LRRC59, MYO6, PCBP1, AIMP1, CCT4, DDB1, MYL6B, LIMCH1, DSG2, ANXA1, DDX23, VIM
Column: mBio.00852-20-st001.xls-Sheet1-Unnamed_1

Paper: PMC7542356
